Paper: PMC13745906
Gene lists read by software from the paper's tables and supplementary files (Rummagene). Names were converted to human gene symbols, whatever the organism studied; row order is not kept.

Column: v1.xml-Table_4-
Genes (5): C2, C3, C4A, C5, C6

Column: ns-26521606-0803-Supplementary-Table-1.pdf-0-Label
Genes (10): ACKR2, C2, C3, C4A, C5, C6, CENPX, DIO2, MAB21L3, USE1
